Paper: PMC10055361
Source: Rummagene, which extracts columns of genes from supplementary tables. Genes are given as human symbols even where the study used another organism, and not in the table's order.

Column: media-2.csv--Unnamed_0
Caption: to the ones derived from the original all responder vs. non-responder cells (Fig. 5d, **Supplementary Table 1**)
Genes (1215): AAK1 AAMP AATF ABI3 ABRACL ACAA2 ACOT7 ACOT8 ACOT9 ACP5 ACSL4 ACTB ACTN4 ACTR1A ACTR3 ADA ADAM19 ADH5 ADORA2A ADRM1 ADSS2 AFAP1L2 AGTRAP AIP AK2 AKAP13 AKNA AKR1A1 AKR1B1 AKT3 ALAS1 ALDH9A1 ALG5 ANAPC11 ANK3 ANKRD12 ANKRD36 ANP32A ANXA11 ANXA2 ANXA4 ANXA5 ANXA6 AOAH AP1B1 AP2S1 APBA2 APOBEC3B APOBEC3C APOBEC3D APOBEC3F APOBEC3G APOBEC3H APOL1 APOL2 APOL6 ARF5 ARHGAP11B ARHGAP18 ARHGAP30 ARHGEF1 ARL1 ARL3 ARL6IP1 ARL6IP6 ARNT ARPC1B ARPC3 ARPC4 ARPC5 ARPC5L ARRDC2 ASB2 ASF1B ATAD2 ATIC ATM ATP6V0B ATP6V0D1 ATP6V0E1 ATP6V1B2 ATP6V1E1 ATP6V1F ATP8B4 ATXN7 AURKAIP1 AZI2 B2M BACC1 BAD BAK1 BANF1 BARD1 BATF BAX BBLN BCAP29 BCAS4 BCL2L1 BCL2L11 BHLHE40 BIN1 BIRC3 BIRC5 BLOC1S1 BLVRA BOLA3 BPGM BRCA2 BRD2 BRK1 BST2 BTG1 BTG2 BUB1 BUB1B BUB3 C12orf75 C14orf119 C1D C1orf56 C21orf91 C9orf72 CADM1 CALCOCO2 CALHM2 CALM1 CALM3 CAP1 CAPN1 CAPN2 CAPZA2 CARD16 CASP1 CASP3 CASP4 CASP7 CAT CBX3 CCDC12 CCDC167 CCL3 CCL4 CCL4L2 CCNA2 CCNF CCR5 CCR7 CCT3 CCT4 CCT8 CD244 CD27 CD2BP2 CD38 CD44 CD55 CD63 CD70 CDC123 CDCA4 CDCA7 CDK1 CDK2 CDK4 CDK6 CDKN2A CEACAM21 CENPE CENPF CENPK CENPM CHCHD2 CHCHD5 CHD2 CHI3L2 CHKB CHMP2A CHMP4A CHMP5 CHMP6 CHP1 CHST12 CIITA CINP CISD1 CISD2 CISD3 CKLF CKS1B CLDND1 CLEC2B CLIC1 CLIC3 CLK1 CLNS1A CLSTN3 CLTA CMC1 CNIH1 CNOT6L CNP COA3 COA6 COG4 COMMD3 COMMD4 COMMD8 COMT COPB2 COPE COPS3 COPS6 COPZ1 COQ5 COQ9 COX5A COX5B COX6A1 COX6B1 COX6C COX8A CREM CRIM1 CSF1 CSNK2A1 CSNK2B CSRP1 CST7 CTLA4 CTNNA1 CTSB CTSC CTSS CTSW CUEDC2 CXCR3 CXCR4 CXCR5 CXCR6 CYB561D2 CYB5B CYB5R3 CYC1 CYCS CYRIA DAXX DBI DBNL DCAF12 DCPS DCTD DCTN2 DCTN3 DCTPP1 DCUN1D5 DDT DDX11 DDX17 DDX3X DDX5 DDX60 DECR1 DENR DESI1 DGKA DGUOK DHFR DHRS3 DNAJB1 DNAJC8 DNHD1 DNPH1 DOCK8 DOK2 DPP3 DRAP1 DTL DTX3L DUSP1 DUSP23 DYNLL1 DYNLRB1 EBNA1BP2 ECH1 ECHS1 EEF1A1 EEF1B2 EEF1D EEF1E1 EEF1G EEF2 EEIG1 EGR2 EIF1 EIF2AK2 EIF3I EIF3M EIF4B EIF4E EIF4E2 EIF6 ELL2 ELMO2 ELOVL1 ELP6 EMC2 EMC6 EMC7 EML4 ENSA ENTPD1 EPB41 EPSTI1 ERCC1 ERH ERI1 ESYT1 ETFA ETFB ETHE1 ETV7 EXOSC9 EZH2 F2R FABP5 FAM117B FAM177A1 FAM3C FAM53B FANCA FANCI FANCL FARSA FASLG FAU FBXO5 FBXO6 FBXO7 FCGR3A FCRL6 FDFT1 FDPS FEN1 FERMT3 FH FIBP FILIP1L FIS1 FKBP1A FKBP3 FKBP5 FOS FOSB FOXP1 FTH1 FUS FYN G6PD GADD45GIP1 GALK1 GALM GBP1 GBP2 GBP3 GBP4 GBP5 GDE1 GDI2 GET3 GFUS GGCT GIMAP4 GIMAP6 GLE1 GLIPR2 GLRX3 GMPS GNAS GNG5 GNGT2 GNLY GOLGA7 GOLGA8A GOLIM4 GPD2 GPI GPKOW GPR171 GPR174 GPR183 GPR68 GPS1 GSDMD GSTO1 GSTP1 GTF2A2 GTF3C6 GYG1 GYS1 GZMA GZMB GZMH H1-2 H2BC12 HAPLN3 HAT1 HAVCR2 HCST HDAC1 HDDC2 HDIP1 HECA HELLS HIGD1A HINT2 HIVEP3 HLA-A HLA-B HLA-C HLA-DMA HLA-DMB HLA-DPA1 HLA-DPB1 HLA-DQA1 HLA-DQA2 HLA-DQB1 HLA-DRA HLA-DRB1 HLA-DRB5 HLA-E HLA-F HM13 HMOX1 HMOX2 HNRNPF HNRNPH1 HNRNPL HOPX HPRT1 HPS1 HSBP1 HSD17B10 HSH2D HSPB1 ICMT ID3 IDH2 IDH3G IER3IP1 IFI27L2 IFI30 IFI35 IFI44 IFI44L IFI6 IFIH1 IFIT3 IFNG IFRD1 IGFLR1 IKZF3 IL12RB1 IL2RB IL7R ILK INPP1 INPP5F IRF2 IRF7 IRF9 ISG15 ITGAX ITGB1BP1 ITGB7 ITK ITPA JAGN1 JAKMIP1 JMJD4 JOSD2 JUNB JUND KDELR1 KDELR2 KEAP1 KGD4 KIAA0040 KIF11 KIF18A KIF20B KIFAP3 KIR2DL4 KLRC2 KLRD1 KLRG1 KLRK1 KMT2E KRAS LAG3 LAMP2 LAMTOR1 LAMTOR2 LAMTOR5 LAP3 LASP1 LAYN LBR LDLRAP1 LEF1 LEPROTL1 LGALS1 LGALS3 LGALS9 LIMK1 LIMS1 LMAN2 LMNA LMNB1 LPIN2 LSM1 LSM2 LSM7 LSP1 LY6E LYPLA1 LYPLA2 M6PR MACROH2A1 MAD2L1 MAD2L2 MAPK13 MAPKAPK3 MAPRE1 MCM2 MCM3 MCM4 MCM5 MCM6 MCTP2 MCTS1 MDH1 MDH2 MEA1 MEAF6 MED8 MGAT4A MGME1 MICB MIEN1 MIF4GD MITD1 MKI67 MMADHC MMS22L MOB3A MPC2 MPDU1 MPG MPP7 MPST MRPL11 MRPL12 MRPL13 MRPL14 MRPL20 MRPL22 MRPL27 MRPL28 MRPL36 MRPL37 MRPL4 MRPL41 MRPL42 MRPL43 MRPL44 MRPL47 MRPL51 MRPL54 MRPL55 MRPS11 MRPS12 MRPS15 MRPS16 MRPS18B MRPS23 MRPS24 MRPS34 MRPS35 MSC MSMO1 MT-ATP6 MT-ATP8 MT-CO1 MT-CO2 MT-CO3 MT-CYB MT-ND1 MT-ND2 MT-ND3 MT-ND4 MT-ND4L MT-ND5 MT-ND6 MT1E MT1F MT1X MT2A MTCH2 MTHFD1 MTHFD2 MTPAP MVP MX1 MYADM MYCBP MYD88 MYL6B MYO1F MYO1G MYO7A MZB1 MZT1 N4BP2L2 NAA20 NABP2 NAGA NAPA NCALD NCAPG2 NCKAP1L NCOA4 NDC80 NDFIP2 NDUFA11 NDUFA12 NDUFA13 NDUFA6 NDUFA7 NDUFA8 NDUFA9 NDUFAB1 NDUFAF3 NDUFB1 NDUFB10 NDUFB2 NDUFB3 NDUFB4 NDUFB5 NDUFB7 NDUFB8 NDUFB9 NDUFC2 NDUFS4 NDUFS6 NDUFS7 NDUFS8 NEDD8 NEDD9 NELFCD NELL2 NFKBIA NFKBIB NFYB NICOL1 NIP7 NKG7 NLRC5 NME1 NMI NOB1 NOP10 NPIPA1 NPIPB3 NPIPB4 NPIPB5 NR4A2 NR4A3 NRAS NT5C3A NUBP1 NUCB1 NUDT1 NUDT21 NUDT22 NUP37 NUP62 NUSAP1 NUTF2 NXF1 OAS1 OAS2 OAS3 OASL OGT OLA1 ORMDL2 OSBPL3 OVCA2 OXNAD1 P2RY11 PABPC1 PAFAH1B3 PAICS PALM2AKAP2 PAM PANK4 PARP1 PARP8 PARP9 PASK PBXIP1 PCBD1 PCK2 PCNA PDAP1 PDCD1 PDCD10 PDCD4 PDCD5 PDIA6 PDLIM7 PDZD11 PEDS1 PEF1 PER1 PFKFB3 PFKP PGAM1 PHB2 PHF1 PHF12 PHF19 PHLDB3 PHPT1 PIK3AP1 PIK3IP1 PIM1 PIN1 PIP4K2A PKM PKMYT1 PLA2G4B PLAAT3 PLAAT4 PLAC8 PLCXD2 PLEK PLEKHF1 PLEKHG2 PLEKHJ1 PLEKHO2 PLSCR1 PLXDC1 PLXND1 PML PMVK POLD1 POLDIP2 POLR1D POLR2A POLR2G POLR2J POLR2J3 POMP POP4 POP7 PPA1 PPIF PPM1G PPP1CA PPP1R2 PPP1R7 PPP2R5C PPP4C PPP5C PPT1 PRDM1 PRDX3 PRDX5 PRDX6 PRELID1 PRF1 PRKAG1 PRPSAP1 PRR13 PRRC2C PSENEN PSMA2 PSMA4 PSMA5 PSMA6 PSMB1 PSMB10 PSMB2 PSMB3 PSMB6 PSMB7 PSMB8 PSMB9 PSMC1 PSMC2 PSMC3 PSMD1 PSMD13 PSMD14 PSMD4 PSMD7 PSMD8 PSMD9 PSME2 PSMF1 PSMG2 PTGER2 PTMA PTMS PTPN11 PTPN6 PTPN7 PTPRC PTRHD1 PTTG1 PUF60 PVRIG PYCARD RAB11A RAB1B RAB27A RAB37 RAB4B RAB8A RACGAP1 RAD51C RALGAPA1 RAN RANBP1 RANBP2 RASGEF1B RASGRP2 RBCK1 RBM39 RBX1 RCC2 REEP5 RER1 RESF1 RFC4 RFX5 RFXANK RGPD5 RGPD6 RGS3 RHOC RHOG RIN3 RNASEH2A RNASEH2B RNF181 ROMO1 RPA2 RPA3 RPL10 RPL10A RPL11 RPL13 RPL13A RPL14 RPL15 RPL17 RPL18A RPL19 RPL21 RPL23 RPL23A RPL26 RPL27 RPL27A RPL28 RPL3 RPL30 RPL31 RPL32 RPL34 RPL36 RPL36A RPL37 RPL38 RPL39 RPL4 RPL41 RPL5 RPL6 RPL7 RPL7A RPL8 RPL9 RPLP0 RPLP1 RPLP2 RPS10 RPS11 RPS12 RPS13 RPS14 RPS15 RPS15A RPS16 RPS18 RPS19 RPS2 RPS20 RPS21 RPS23 RPS24 RPS25 RPS26 RPS27 RPS27A RPS27L RPS28 RPS29 RPS3 RPS3A RPS4X RPS5 RPS6 RPS6KA1 RPS7 RPS8 RPS9 RPUSD3 RRAGA RRM1 RRM2 RSAD2 RTCA RTCB RUVBL2 S100A11 S100A4 S100PBP S1PR1 SAE1 SAMD9 SAMD9L SARDH SARNP SASH3 SATB1 SCAMP2 SCCPDH SCD SCML4 SCP2 SDF2L1 SDHAF1 SEC11A SEC61B SEC61G SELL SERINC5 SERPINB1 SETBP1 SF1 SF3B1 SF3B5 SFT2D1 SH3BGRL SHISA5 SHKBP1 SHMT2 SIK1 SIRPG SIT1 SKA2 SKIL SLAMF7 SLC25A11 SLC25A38 SLC25A5 SLC27A2 SLC2A3 SLC35A4 SLC38A1 SLC38A2 SLC38A5 SLC39A1 SLC43A3 SLC4A2 SLX1A SLX1B SMAP2 SMC2 SMC4 SMG1 SMIM15 SMS SNAP47 SNAPIN SNRNP25 SNRNP40 SNRPA SNRPB2 SNRPC SNRPD1 SNRPD3 SNRPF SNX10 SNX17 SNX20 SNX5 SNX6 SORL1 SP140 SPAG7 SPATS2L SPC24 SPDYE1 SPDYE2 SPDYE6 SPPL2A SQLE SRA1 SRI SRRM2 SRSF11 SRSF2 SRSF5 SRSF6 SRSF7 SSH2 SSNA1 ST6GALNAC4 ST8SIA4 STAMBP STARD3NL STARD4 STAT1 STAT2 STAT4 STK17B STK4 STMN1 STOML2 STX10 STX11 SUB1 SUCLG1 SUMO2 SURF4 SYNGR2 TADA3 TAF12 TALDO1 TAP1 TARS1 TBK1 TC2N TCEAL8 TCF19 TCF7 THOC7 TIGIT TIMD4 TIMM10 TIMM13 TIMM50 TIMM8B TIMMDC1 TIPRL TK1 TMCO1 TMED2 TMEM101 TMEM106C TMEM120A TMEM140 TMEM160 TMEM167A TMEM179B TMEM208 TMEM256 TMEM258 TMEM50A TMEM63A TMEM70 TMSB4X TMX1 TNFAIP3 TNFRSF18 TNFSF10 TNFSF4 TNFSF8 TNIP3 TNRC6B TNRC6C TOB1 TOMM5 TOP2A TOR1A TOX TP53 TPI1 TPM4 TPST2 TPT1 TPX2 TRA2A TRAF2 TRAFD1 TRAPPC1 TRAPPC5 TREX1 TRIM21 TRIM25 TRIM26 TRIM59 TRIM69 TRMT2A TSC22D3 TSEN15 TSPAN17 TSPO TSPYL1 TSPYL2 TSTD1 TTC3 TTC38 TUBA4A TUBB TUBG1 TWF2 TXK TXLNA TXN TXN2 TXNDC15 TXNDC17 TXNIP TYMP TYMS UBE2E3 UBE2F UBE2L3 UBE2L6 UBE2N UBE2T UBE2V1 UBL5 UBL7 UCP2 UHRF1 UQCR10 UQCR11 UQCRC1 UQCRFS1 UQCRH URM1 USB1 USP18 USP36 USP5 UTP18 VAMP5 VAMP8 VBP1 VCAM1 VCF1 VCP VDAC1 VMA21 VOPP1 VPS16 VPS25 VPS33A VTA1 WARS1 WDFY1 WDR1 WDR18 WDR54 WDR76 WDR83OS WEE1 WSB2 XAF1 XCL1 XCL2 XRCC5 YARS1 YEATS4 YIF1A YIF1B YIPF3 YPEL5 YWHAE YWHAQ YWHAZ ZBP1 ZBTB20 ZBTB32 ZC3HAV1 ZCCHC17 ZCRB1 ZDHHC12 ZFP36 ZFP36L2 ZMAT2 ZNF22 ZNF331 ZNF79 ZNHIT1 ZNRD2 ZWINT ZYX

Column: media-3.csv--Unnamed_0
Caption: we found 145 genes changing as cells progress along the treatment trajectory18 (Fig. 6e, **Supplementary Table 2**)
Genes (129): ACTR3 AHSA1 ARRDC3 ATP6V0E1 B2M BANK1 BTG2 CCNL1 CCR7 CD53 CDKN1A CIAO2A COPB2 DDX24 DDX3X DPM1 DUSP1 DUSP2 DYNLL1 EEF1D EIF1 EMP3 EPS8 FUS GADD45B GPR65 H1-10 H1-2 H1-3 H1-4 H2AC20 H2BC21 H3-3A H3-3B H4C16 H4C3 HLA-DRA HMGB2 HNRNPA3 HNRNPF HNRNPH2 HNRNPM HSD17B4 HSP90AA1 HSPA4 HSPA8 HSPD1 HSPE1 HSPH1 IER2 IER5 IFRD1 IMP3 IRF1 ISG20 JUN JUNB JUND KLF2 KLF6 LAMTOR5 MBP MT-CO1 MT-CO2 MT-ND4 MT-ND5 MT-ND6 MYL12A MYLIP NDE1 NDUFB3 NFKBIA NFKBID NFKBIZ OAZ1 OTUD1 PBXIP1 PDCD4 PDIA3 PDIA6 PMAIP1 PNRC1 PPDPF PPP1R10 PPP1R15A PPP1R2 PRDX3 PRKAR1A PSMB8 PTGES3 RAN RASGRP2 RBM3 RHOB RPL15 RPS10 RRN3 SARAF SAT1 SDHD SDR42E2 SELENOT SEPTIN7 SF1 SLC38A2 SMC3 SNX2 SOCS3 SOD1 SPCS2 SRSF5 STK17A SWAP70 TCL1A TMSB4X TNFAIP8 TOP2B TRA2B TRIM8 TSC22D3 TSPYL2 TUBB4B UBC VMP1 YME1L1 ZBTB10 ZCCHC10 ZFP36 ZNF22
